Paper: PMC8653754
Gene lists read by software from the paper's tables and supplementary files (Rummagene). Names were converted to human gene symbols, whatever the organism studied; row order is not kept.

Column: Table_1.XLSX-Data-Participant
Caption: Click here for additional data file
Genes (17): FAU HTR1E RPS13 RPS15 RPS16 RPS17 RPS18 RPS19 RPS20 RPS21 RPS23 RPS24 RPS25 RPS26 RPS27 RPS28 RPS29
